Paper: PMC7034999
Source: Rummagene, which extracts columns of genes from supplementary tables. Genes are given as human symbols even where the study used another organism, and not in the table's order.

Column: aay5064.nxml--Antibodies
Caption: chemiluminescence reagent (Thermo Fisher Scientific), and signal was acquired using ImageQuant LAS 400 (GE) (**Table 1**)  Antibodies used in this study.PCNA, proliferating cell nuclear antigen; HRP, horseradish peroxidase; IgG, immunoglobulin Gβ-ActinBRD2BRD3BRD4c-MYCPARP1PCNAαTUBULINγTUBULINFKBP12CUL4AMCM2Anti-rabbit IgG,peroxidase-linkedantibodyAnti-mouse IgG,peroxidase-linkedantibodyAnti-goat IgG-HRP
Genes (8): BRD2, MCM2, BRD4, PARP1, CUL4A, BRD3, PCNA, FKBP1A
